Source: Rummagene, which extracts columns of genes from supplementary tables. Genes are given as human symbols even where the study used another organism, and not in the table's order.

Genes (18): C1orf141 C5 FCGR2B UBE2L3 FCGR2A TEC EOMES ETV7 JAZF1 CD5 CCR6 AHNAK2 HLA-DRB1 IRF8 IFNGR2 CD28 IL6R GATA3
Column: ArchRheumatol-2021-36-603.nxml--Gene
Caption: Thirty-nine potential rheumatoid arthritis-associated variants detected in 21 genes through next-generation sequencing of 128 genesC1orf141FCGR2AFCGR2BIL6RCD28PXK*EOMESTECIL6ST*CCR6ETV7HLA-DRB1JAZF1IRF5*C5GATA3CD5AHNAK2IRF8IFNGR2UBE2L3

Genes (57): TEC LY9 PTPRC TNFRSF9 PRKCQ IL6 REL UBE2L3 IRF8 TRAF6 INPP5B TXNDC11 SH2B3 PTPN22 RASGRP1 PLD4 TRAF1 IL6ST TYK2 TPD52 ILF3 LBH PADI4 IRAK1 MMEL1 NFKBIE JAZF1 SYNGR1 P2RY10 TAGAP PRKCH RUNX1 MBP SFTPD RAG1 ZNF438 IL6R STAT4 RAG2 PPIL4 RAD51B IRF4 SPRED2 TNF WDFY4 UBASH3A MTF1 IRF5 MED1 SMIM20 YDJC TNFAIP3 PTPN2 RCAN1 RTKN2 PLCL2 PTPN11
Column: ArchRheumatol-2021-36-603.nxml--Gene_1

Paper: PMC8957766
